Paper: PMC3105549
Source: Rummagene, which extracts columns of genes from supplementary tables. Genes are given as human symbols even where the study used another organism, and not in the table's order.

Column: JCB_201009012.nxml--Gene
Caption: site. Remarkably, most introns were spliced completely or nearly completely before 3′ end maturation (**Table I**)  Small-scale study of co- and posttranscriptional splicing patternsConstitutive intronsILKRPL9PSMB6UTP15ATXN7L3EDC4PSENENALKBH7ROGDIG6PC3LASS2TK1EWSRAlternatively spliced intronsARL6IPSYNGR2FLAD1ARRDC1FAM132BTUBB2CCLDN7TUBA1ALMNA
Genes (21): ALKBH7 ARL6IP1 ARRDC1 ATXN7L3 CERS2 CLDN7 EDC4 ERFE FLAD1 G6PC3 ILK LMNA PSENEN PSMB6 ROGDI RPL9 SYNGR2 TK1 TUBA1A TUBB4B UTP15
